Paper: PMC12808765 (part 2 of 2)
Source: Rummagene, which extracts columns of genes from supplementary tables. Genes are given as human symbols even where the study used another organism, and not in the table's order.

Column: 44321_2025_342_MOESM4_ESM.xlsx-B_-D538G_Dex_24h_FDR0_05_LogFC1-GENEID
Genes (800): A2ML1 ABAT ABCC6 ABCC8 ABCG2 ABLIM3 ACACB ACE2 ACKR3 ACOX2 ACSL1 ADAM23 ADAMTS19 ADAMTS7 ADAMTS8 ADAMTS9 ADAMTSL4 ADCY7 ADGRE2 ADGRL2 ADRA1B ADRB2 AFAP1L2 AFF2 AFF3 AGBL4 AHNAK AHNAK2 AKNAD1 AKR1D1 ALCAM ALOX15B ALPG ALPL ALPP AMIGO2 AMOT AMOTL1 ANGPTL4 ANK1 ANKRD30A ANKRD35 ANTXR2 ANXA1 ANXA2 ANXA3 ANXA6 APCDD1 APOL4 AQP11 AQP4 ARAP3 ARC AREG ARHGAP24 ARHGAP26 ARHGAP40 ARHGEF37 ARHGEF6 ARID5B ARL4D ARMC12 ARMC9 ARRB1 ARSK ASAP3 ATOH8 ATOSA ATP13A4 ATP8B3 ATRNL1 ATXN1 AZGP1 B3GALNT1 B3GNT2 B3GNT5 BAMBI BBX BCAS1 BCL2 BCL6 BEAN1 BEND5 BEST2 BHLHE40 BHLHE41 BIRC3 BMF BOC BST1 BTG1 BTN3A1 BTN3A3 C14orf132 C1QTNF6 C1orf116 C1orf21 C5AR2 CA2 CAB39L CABLES1 CABP1 CACNA1D CACNB4 CADM1 CALB2 CALHM3 CALML5 CAMK1D CAPN13 CAPN2 CAPRIN2 CARMIL2 CASP14 CASTOR1 CAV1 CBLL1 CCDC152 CCDC170 CCDC3 CCDC83 CCN2 CCR1 CD248 CD59 CD68 CDC42EP3 CDC42EP4 CDH13 CDK6 CDSN CEACAM6 CEP126 CHD5 CHST1 CISH CLCF1 CLDN1 CLEC3A CLEC7A CLPSL2 CLSTN2 CLU CMBL CMKLR2 CNTNAP2 COL12A1 COL16A1 COL4A4 COL4A5 COL4A6 COL5A1 COL6A1 COLEC12 COLGALT2 COMP CORO2B CPB2 CPLX2 CRACD CRAT CRISPLD1 CRMP1 CRTAC1 CRYAB CSF1R CSGALNACT1 CSTA CTNND2 CTSE CTTNBP2 CXCL12 CXCL13 CXCR4 CXXC4 CYP24A1 CYP4F12 CYP4F2 CYP4F22 CYP4F3 CYP4F8 DAB2 DCLK1 DCPH1 DDC DEGS1 DENND2B DENND3 DENND5B DEPTOR DIO2 DIRAS2 DKK1 DLC1 DLG5 DNER DOCK4 DOCK5 DSCAM DSP DTX1 DTX3L DUSP1 DUSP10 DUSP5 EDN2 EDN3 EEIG2 EFHD1 EFNB2 EFR3B EHF ELL2 ELOVL1 ELOVL2 ELOVL5 EMP1 EMX1 ENC1 ENOX1 ENPP1 ENPP3 ENTPD3 EPAS1 EPGN EPHA2 EPHA4 EPHB6 ERBB4 ERP27 ERRFI1 ESR1 ETNK2 ETNPPL ETS2 EVA1C F3 F7 FADS1 FADS3 FAM107B FAM171B FAM241A FAM3B FAM43A FBLIM1 FBLN5 FBP1 FBXL16 FBXO32 FERMT2 FGD3 FGF18 FGFR1 FKBP5 FLRT3 FLT3 FOSL2 FOXA1 FOXD3 FOXI1 FOXO1 FOXP2 FOXQ1 FREM2 FRK FSTL3 FTCD FUT8 FXYD6 FYB2 FZD4 GADD45B GADD45G GALNT2 GALNTL6 GASK1B GATA4 GCA GCNA GDF15 GDPD3 GEM GFRA1 GJB3 GLRX GMPR GNAO1 GNMT GOLGA7B GPAT3 GPC6 GPD1 GPER1 GPM6B GPR153 GPR158 GPR161 GPR162 GPR39 GPR68 GPR87 GRAMD1C GRAMD2A GREB1L GRINA GSG1 HAPLN3 HDAC9 HERC4 HERC5 HGD HIPK2 HIVEP3 HLA-DRB1 HMCN1 HOMER3 HOXB2 HOXB5 HRCT1 HS6ST2 HS6ST3 HSD11B2 HSH2D HTR3A IER3 IFIH1 IGF2 IGSF1 IL15RA IL17RE IL6R INHA INPP4B INS-IGF2 INSYN2A IP6K3 IRF1 IRX2 ITGA10 ITGA2 ITGB5 ITGB6 ITPRIP IVL JADE2 JAK2 JPH2 JUN KALRN KCNH1 KCNH7 KCNJ11 KCNJ3 KCNMA1 KDR KIAA1210 KIF5C KITLG KLF5 KLF6 KLF9 KLHL13 KLHL29 KLHL38 KLK10 KLK11 KLK12 KLK13 KLK14 KLK2 KLK3 KLK4 KLK5 KLK6 KLK8 KLRG2 KRT14 KRT15 KRT16 KRT17 KRT19 KRT2 KRT23 KRT3 KRT32 KRT4 KRT5 KRT6A KRT6B KRT6C KRT78 KRTAP3-1 LAMA3 LCK LDLRAD3 LFNG LGALS3BP LGI3 LHX6 LIMCH1 LIN7A LIX1L LMCD1 LOC102724428 LOC124900192 LOC128125822 LOC728392 LRATD1 LRFN2 LRP2 LRRC38 LRRN1 LTBP1 LY6D LYPD1 MAB21L4 MAFB MAFF MALL MALRD1 MAMLD1 MAOA MAP1B MAP3K5 MAP7D2 MARCHF6 MB21D2 MECOM MEGF9 MERTK MFGE8 MGAM MGAT4A MGP MICAL2 MLKL MME MOB3B MOCS2 MPP1 MPPED2 MRFAP1 MRFAP1L2 MSMB MSX2 MT1X MT2A MYB MYBPC1 MYEOV MYO10 MYO16 MYO1E MYOT MYPN MYRIP NAALADL2 NAMPT NAV2 NCAM2 NCBP2L NCF4 NDRG1 NEBL NECAB1 NEDD4L NEURL1 NEXMIF NFIC NFKBIA NGFR NLRC5 NLRP1 NNMT NPAS3 NPEPPS NPNT NPR3 NPY1R NPY5R NR1D2 NR3C2 NR4A3 NRCAM NRG3 NRIP1 NRP2 NUAK2 NXPH3 OAS3 ODAM OFD1 OLFML2A OLFML2B OR7A5 OR7C1 OTOF OTULINL P2RX4 P2RX7 P4HA2 PAK3 PARP8 PBX1 PCDH19 PCED1B PDE4B PDE6A PDK4 PER1 PER3 PGC PGLYRP2 PGM5 PGR PHACTR3 PIK3R1 PIP5K1B PISD PKIA PKP1 PKP2 PLAC8 PLCH1 PLD1 PLD4 PLEC PLEKHD1 PLEKHH2 PLK2 PLPPR4 PLXNA2 PLXNA4 PLXND1 PMP22 PNMA2 POF1B PPARGC1B PRAG1 PRDM6 PREX1 PRICKLE1 PRLR PROS1 PRR15L PRR20G PRRT1B PRSS23 PSCA PSD3 PSMB9 PSORS1C1 PTGER3 PTGER4 PTGES PTK2B PTP4A1 PVALB RAB27B RAB30 RAB37 RAB7B RAET1L RALGPS2 RASAL1 RASD2 RASGRF1 RASGRP1 RASL11B RASSF2 RASSF8 RBL2 RBM24 REEP1 RGL1 RGMA RGS16 RGS2 RGS6 RHCG RHOBTB1 RHOBTB2 RIN1 RLN3 RMND1 RND1 RNF128 RNF228 ROPN1L ROR1 RORB RP1 RPRM RPS6KA2 RUNDC3B RWDD2A S100A7 S100A9 S100P SACK1A SACK1F SBSN SCIN SCML4 SCN1B SCNN1A SCNN1B SCNN1G SDC3 SDCBP2 SDK1 SDK2 SEC14L2 SEPTIN4 SERPINA3 SERPINA5 SERPINB5 SERPINB8 SERPINE1 SFMBT2 SFXN3 SGK1 SH2D4A SH3BGRL2 SH3PXD2A SH3PXD2B SH3RF2 SH3TC1 SH3TC2 SHANK2 SHISA9 SIDT2 SIK1 SIX4 SLC16A2 SLC16A4 SLC16A5 SLC1A2 SLC1A3 SLC22A23 SLC24A3 SLC25A18 SLC26A2 SLC26A3 SLC2A3 SLC2A5 SLC37A2 SLC38A4 SLC45A1 SLC4A10 SLC5A8 SLC7A8 SLCO2A1 SLCO3A1 SLITRK6 SMOX SNAI2 SNAP25 SNRPN SNURF SNX10 SOCS3 SORCS2 SOWAHB SOX2 SP6 SPOCK1 SPSB1 SPTSSA SPTSSB SQOR SRGAP2 SRGAP2B SRGAP3 SRPX SSPN ST6GAL1 ST6GALNAC4 ST8SIA4 ST8SIA6 STAC2 STC1 STMN4 STON1 STON1-GTF2A1L STOX1 STXBP5L SULT2A1 SUSD3 SUSD4 SYBU SYNDIG1 SYNGR4 SYNPO2 SYT1 SYTL3 TACC2 TAOK3 TBC1D10A TBC1D2 TBC1D4 TBC1D8 TBX20 TBXAS1 TCAF2 TCF7L1 TEF TENM3 TENM4 TENT5A TENT5B TEX14 TEX35 TFAP2C TFCP2L1 TFEB TFF1 TFPI TG TGFBI TGFBR2 TGIF2 TGM2 TGM5 TH THRB THRSP THSD4 TIMP3 TINCR TLCD4 TLE4 TLR2 TLR3 TMC1 TMEM150C TMEM164 TMEM229B TMEM265 TMEM47 TMEM63C TMPRSS2 TMPRSS3 TNFAIP8 TNFRSF11B TNFSF15 TNS1 TNS4 TOM1L2 TOX2 TPM1 TRIM16 TRIM29 TRIM47 TRIM6 TRIML2 TRMT9B TRNP1 TSPAN15 TTC21A TUBA3C TUBA3D TUBA3E TUBA4A TWIST2 UGT1A1 UGT1A10 UGT1A4 UGT1A6 UGT1A7 UGT1A8 UGT1A9 ULK2 UMODL1 USP2 USP28 UTS2 UTS2B VANGL2 VEPH1 VGF VGLL1 VRTN VSIR VSTM2L VTCN1 VWF WNK3 WNT3 WNT4 WNT5A WSCD1 WWC3 ZBTB16 ZC3H12C ZDHHC22 ZNF365 ZNF385D ZNF704

Column: 44321_2025_342_MOESM4_ESM.xlsx-C_-_Y537S_Dex_8h_FDR0_05_LogFC1-SYMBOL
Genes (376): ABCC8 ABLIM2 ABLIM3 ACKR3 ACSL1 ADAMTS8 ADGRE2 ADGRL2 ADRA1B ADRB2 AFAP1L2 AKR1D1 ALCAM AMIGO2 AMOT ANGPTL4 ANK1 ANKRD29 ANTXR2 AOX1 APCDD1 AQP4 AR ARAP3 ARC ARHGAP26 ARHGEF37 ARID5B ARMC12 ARRB1 ARSK ASAP3 ASCL2 ATOH8 ATOSA ATP13A4 AZGP1 B3GNT2 B3GNT5 B3GNT6 BAMBI BASP1 BATF BCL6 BEST2 BIRC3 BLNK BMF BOC C14orf132 C8orf44-SGK3 CA2 CALML5 CAPRIN2 CARMIL2 CASTOR1 CCDC177 CCN2 CCNP CD248 CD59 CDC42EP3 CDH13 CEBPD CEP126 CHST1 CLDN1 CLEC3A CLMN CNTNAP2 COL4A4 CORO2B CPEB4 CRAT CRY2 CRYAB CSF1R CXCL12 CXCL13 CXCR4 CYP4F22 CYP4F3 DAB2 DCPH1 DDC DENND5B DKK1 DLG5 DOCK4 DSP DUSP1 DUSP10 DUSP5 EDN2 EFHD1 EFNB2 EFR3B ELL2 ELOVL5 EMP1 EMX1 ENPP1 ENPP3 EPGN EPHA4 EPHB2 ERRFI1 ETNK2 F3 FAM13A FAM171B FAM43A FBLIM1 FBLN5 FBXL16 FBXO32 FERMT2 FGF18 FHL3 FKBP5 FLRT3 FLT3 FOSL2 FOXA1 FOXO1 FRMD6 FSTL3 FUT8 FYB2 GADD45B GASK1B GATA4 GDF15 GEM GGT5 GMPR GNAO1 GNMT GPER1 GPR153 GPR39 GPR68 GRAMD2A GREB1L GRINA GSG1 HAS2 HERC3 HIPK2 HIVEP3 HS6ST3 HSD11B2 HTR3A HUNK IER3 IGFBP5 IL6R IP6K3 IPCEF1 IRF1 IRX2 ISL1 ITGA10 ITGA2 ITGB6 ITPR1 ITPRIP JAK2 JPH2 JUN KALRN KCNJ11 KCNMA1 KIAA1210 KIF5C KLF4 KLF9 KLHL38 KLK10 KLK11 KLK2 KLK3 KLRG2 KRT16 KRT5 KRT6A KYNU LAMA3 LDLRAD3 LEF1 LHX6 LIMCH1 LMCD1 LRRC38 MAFB MAFF MAOA MAP7D2 MC5R MEGF9 MFSD6 MICAL2 MINDY4B MPL MPPED2 MRFAP1 MYB MYBL1 MYBPC1 MYBPH MYO10 MYO1E MYOT MYPN NCF4 NDRG1 NEBL NEDD4L NEURL1 NFKBIA NNMT NPPC NR2F2 NRIP1 NRP2 OASL OR7A5 OTULINL PBX1 PCDH7 PCED1B PDE4B PDE6A PDK4 PER1 PGC PHACTR3 PISD PKIA PKP2 PLD1 PLEKHD1 PLK2 PLXNA1 POF1B PPARGC1B PPP1R16B PRAG1 PRICKLE1 PRKCE PRLR PRR15L PRR20G PSCA PSD4 PTGER2 PTGER4 PTGES RAB27B RASD2 RASSF4 RCAN1 RERGL RGMA RGS2 RHOBTB2 RIMKLA RIN2 RIPOR3 RLN3 RND1 ROR1 RP1 RPRM RPS6KA2 RUNX1 S100P SCNN1B SCNN1G SDC3 SDCBP2 SEC14L2 SERPINA3 SERPINE1 SGK1 SGK3 SH3PXD2A SH3PXD2B SH3TC1 SH3TC2 SHISA9 SIK1 SLC16A6 SLC22A23 SLC25A18 SLC26A2 SLC26A3 SLC2A5 SLC37A2 SLC38A4 SLC5A8 SLC6A19 SLCO2A1 SMOX SNAI2 SNAP25 SORBS1 SOX2 SP6 SPATC1L SPSB1 SPTSSB SQOR SRGAP2 SRGAP2B SRPX2 ST8SIA4 STAC2 STAT5A STK39 STMN4 STOM STON1 SULT2A1 SYT12 SYTL4 TAOK3 TBC1D8 TCAF2 TENT5A TENT5B TENT5C TFAP2C TFCP2L1 TFEB TFPI TG TGFA TGFB3 TGM2 TH TLR2 TMEM164 TMEM265 TMEM63C TMPRSS3 TNFRSF11B TNS4 TOM1L2 TOX2 TRNP1 TSC22D3 TSPAN5 TTC6 TUBA3C TUBA3D TUBA3E TULP1 TWIST2 ULK2 USP2 VAV3 VILL VIPR1 VRTN VTCN1 WNT4 WNT5B WNT6 WWC3 WWTR1 XKRX XYLT1 YPEL3 ZBTB16 ZNRF1

Column: 44321_2025_342_MOESM4_ESM.xlsx-C_-_Y537S_Dex_8h_FDR0_05_LogFC1-GENEID
Genes (377): ABCC8 ABLIM2 ABLIM3 ACKR3 ACSL1 ADAMTS8 ADGRE2 ADGRL2 ADRA1B ADRB2 AFAP1L2 AKR1D1 ALCAM AMIGO2 AMOT ANGPTL4 ANK1 ANKRD29 ANTXR2 AOX1 APCDD1 AQP4 AR ARAP3 ARC ARHGAP26 ARHGEF37 ARID5B ARMC12 ARRB1 ARSK ASAP3 ASCL2 ATOH8 ATOSA ATP13A4 AZGP1 B3GNT2 B3GNT5 B3GNT6 BAMBI BASP1 BATF BCL6 BEST2 BIRC3 BMF BOC C14orf132 C8orf44-SGK3 CA2 CALML5 CAPRIN2 CARMIL2 CASTOR1 CCDC177 CCN2 CCNP CD248 CD59 CDC42EP3 CDH13 CEBPD CEP126 CHST1 CLDN1 CLEC3A CLMN CNTNAP2 COL4A4 CORO2B CPEB4 CRAT CRY2 CRYAB CSF1R CXCL12 CXCL13 CXCR4 CYP4F22 CYP4F3 DAB2 DCPH1 DDC DENND5B DKK1 DLG5 DOCK4 DSP DUSP1 DUSP10 DUSP5 EDN2 EFHD1 EFNB2 EFR3B ELL2 ELOVL5 EMP1 EMX1 ENPP1 ENPP3 EPGN EPHA4 EPHB2 ERRFI1 ETNK2 F3 FAM13A FAM171B FAM43A FBLIM1 FBLN5 FBXL16 FBXO32 FERMT2 FGF18 FHL3 FKBP5 FLRT3 FLT3 FOSL2 FOXA1 FOXO1 FRMD6 FSTL3 FUT8 FYB2 GADD45B GASK1B GATA4 GDF15 GEM GGT5 GMPR GNAO1 GNMT GPER1 GPR153 GPR39 GPR68 GRAMD2A GREB1L GRINA GSG1 HAS2 HERC3 HIPK2 HIVEP3 HS6ST3 HSD11B2 HTR3A HUNK IER3 IGFBP5 IL6R IP6K3 IPCEF1 IRF1 IRX2 ISL1 ITGA10 ITGA2 ITGB6 ITPR1 ITPRIP JAK2 JPH2 JUN KALRN KCNJ11 KCNMA1 KIAA1210 KIF5C KLF4 KLF9 KLHL38 KLK10 KLK11 KLK2 KLK3 KLRG2 KRT16 KRT5 KRT6A KYNU LAMA3 LDLRAD3 LEF1 LHX6 LIMCH1 LMCD1 LOC102724428 LRRC38 MAFB MAFF MAOA MAP7D2 MC5R MEGF9 MFSD6 MICAL2 MINDY4B MPL MPPED2 MRFAP1 MRFAP1L2 MYB MYBL1 MYBPC1 MYBPH MYO10 MYO1E MYOT MYPN NCF4 NDRG1 NEBL NEDD4L NEURL1 NFKBIA NNMT NPPC NR2F2 NRIP1 NRP2 OASL OR7A5 OTULINL PBX1 PCDH7 PCED1B PDE4B PDE6A PDK4 PER1 PGC PHACTR3 PISD PKIA PKP2 PLD1 PLEKHD1 PLK2 PLXNA1 POF1B PPARGC1B PPP1R16B PRAG1 PRICKLE1 PRKCE PRLR PRR15L PRR20G PSCA PSD4 PTGER2 PTGER4 PTGES RAB27B RASD2 RASSF4 RCAN1 RERGL RGMA RGS2 RHOBTB2 RIMKLA RIN2 RIPOR3 RLN3 RND1 ROR1 RP1 RPRM RPS6KA2 RUNX1 S100P SCNN1B SCNN1G SDC3 SDCBP2 SEC14L2 SERPINA3 SERPINE1 SGK1 SGK3 SH3PXD2A SH3PXD2B SH3TC1 SH3TC2 SHISA9 SIK1 SLC16A6 SLC22A23 SLC25A18 SLC26A2 SLC26A3 SLC2A5 SLC37A2 SLC38A4 SLC5A8 SLC6A19 SLCO2A1 SMOX SNAI2 SNAP25 SORBS1 SOX2 SP6 SPATC1L SPSB1 SPTSSB SQOR SRGAP2 SRGAP2B SRPX2 ST8SIA4 STAC2 STAT5A STK39 STMN4 STOM STON1 SULT2A1 SYT12 SYTL4 TAOK3 TBC1D8 TCAF2 TENT5A TENT5B TENT5C TFAP2C TFCP2L1 TFEB TFPI TG TGFA TGFB3 TGM2 TH TLR2 TMEM164 TMEM265 TMEM63C TMPRSS3 TNFRSF11B TNS4 TOM1L2 TOX2 TRNP1 TSC22D3 TSPAN5 TTC6 TUBA3C TUBA3D TUBA3E TULP1 TWIST2 ULK2 USP2 VAV3 VILL VIPR1 VRTN VTCN1 WNT4 WNT5B WNT6 WWC3 WWTR1 XKRX XYLT1 YPEL3 ZBTB16 ZNRF1

Column: 44321_2025_342_MOESM4_ESM.xlsx-D-_Y537S_Dex_24h_FDR0_05_LogFC1-SYMBOL
Genes (660): A2ML1 AARD ABCB4 ABCC6 ABCC8 ABLIM3 ACACB ACE2 ACKR3 ACOX2 ACSL1 ADAM23 ADAMTS19 ADAMTS7 ADAMTS8 ADCY7 ADGRE2 ADGRL2 ADRA1B ADRB2 AFAP1L2 AGBL4 AHNAK AHNAK2 AKR1D1 ALCAM ALOX15B ALPG ALPP AMIGO2 AMOT ANK1 ANKRD29 ANKRD30A ANTXR2 ANXA3 ANXA6 APCDD1 AQP4 AR ARAP3 AREG ARHGAP26 ARHGEF37 ARHGEF6 ARID5B ARL2BP ARMC12 ARRB1 ARSK ASAP3 ASCL1 ATOH8 ATOSA ATP13A4 ATP8A1 ATP8A2 ATP8B3 ATRNL1 AZGP1 B3GALNT1 B3GNT2 B3GNT5 BAMBI BASP1 BATF BBX BCAS1 BCL2 BCL6 BEND5 BEST2 BHLHE41 BIRC3 BMF BOC BRINP2 BTG1 BTN3A3 C14orf132 C1orf116 C1orf21 CABCOCO1 CABLES1 CABP1 CACNB4 CALHM3 CALML5 CAPRIN2 CARMIL2 CASS4 CASTOR1 CAV1 CBR3 CCDC152 CCDC170 CCN2 CCNA1 CD248 CD59 CDC42EP3 CDH13 CDH16 CDK6 CDKN2B CDSN CEBPD CEP126 CFAP57 CHD5 CHRM1 CHST1 CISH CLDN1 CLEC3A CLSTN2 CMBL CMKLR2 CNTNAP2 COL12A1 COL4A4 COL4A5 COLEC12 COLGALT2 COMP CORO2B CPB2 CRAT CRISPLD1 CRYAB CSF1R CTHRC1 CTNND2 CTSE CXCL12 CXCL13 CXCR4 CXXC4 CYP24A1 CYP4F2 CYP4F22 CYP4F3 CYP4F8 DACH1 DAPK2 DCLK1 DCPH1 DDC DENND5B DEPTOR DIRAS2 DKK1 DLC1 DLG5 DLGAP3 DLX3 DNER DOCK11 DOCK4 DSCAM DSP DUSP1 DUSP10 DUSP4 DUSP5 EBF1 EDN2 EDN3 EEIG2 EFHD1 EHF ELAPOR1 ELOVL1 ELOVL2 ELOVL5 EMP1 ENPP1 ENPP3 EPGN EPHA2 EPHB2 ERRFI1 ESR1 ETNK2 ETS2 EVA1C F3 F7 FADS3 FAM13A FAM171B FAM241A FAM3B FAM43A FBLIM1 FBLN5 FBXL16 FBXO16 FBXO27 FBXO32 FCGRT FERMT2 FGF18 FGFBP3 FGFR1 FKBP5 FLRT3 FLT3 FOS FOSL2 FOXA1 FOXN4 FOXO1 FOXP2 FOXQ1 FREM2 FRMPD3 FSTL3 FUT8 FYB2 FZD4 GADD45G GALNT12 GALNT16 GALNT2 GALNTL6 GAS1 GASK1B GATA4 GCA GCNT1 GDF15 GDPD3 GEM GJB3 GLRX GMPR GNAO1 GOLGA7B GPER1 GPR158 GPR68 GPR87 GPRC5A GRAMD2A GREB1L GRINA GSG1 GUCY1A2 HAS2 HERC3 HERC5 HEY2 HIPK2 HIVEP3 HNMT HOXB3 HRCT1 HS6ST3 HSD11B2 HTR3A ID3 IER3 IFIH1 IGF2BP2 IGFBP5 IGFL1 IL15RA IL17RE IL6R INHA INSR INSYN1 IP6K3 IRF1 IRX2 ISG20 ITGA10 ITGA2 ITGA6 ITGB5 ITGB6 ITPRIP JAK2 JPH2 JUN KALRN KCNC1 KCNH7 KCNJ11 KCNJ3 KCNK12 KCNMA1 KDELR3 KIAA0232 KIAA1210 KIF12 KIF5C KITLG KLF4 KLF5 KLF9 KLHL13 KLHL24 KLHL29 KLHL38 KLHL4 KLK10 KLK11 KLK12 KLK13 KLK2 KLK3 KLK4 KLK5 KLK6 KLK7 KLK8 KLRG2 KRT13 KRT14 KRT15 KRT16 KRT17 KRT19 KRT20 KRT3 KRT32 KRT5 KRT6A KRT6B KRT6C KRTAP3-1 KYNU L1CAM LAMA3 LDLRAD3 LEF1 LGALS3BP LGI3 LHX6 LHX9 LIMCH1 LMCD1 LMO7 LRATD1 LRG1 LRIG1 LRP1B LRRC38 LRRC75B LRRC8C LTBP1 LY6D LY6G6C MAFB MAFF MALL MAOA MAP7D2 MARCHF6 MARCKS MC5R MECOM MEF2C MGAM MGAT4A MGLL MICAL2 MLKL MME MOCS2 MPPED2 MRFAP1 MYB MYBPC1 MYCL MYO10 MYO1E MYOT MYPN NCAM2 NCF4 NCMAP NDRG1 NEBL NEDD4L NEURL1 NEXMIF NFIC NFKBIA NNMT NOD2 NPAS3 NPNT NPY5R NR2F2 NR3C2 NR4A2 NRCAM NRIP1 NRP2 NXPH3 ODAM OLFML2B OR7A5 OTULINL P2RX4 P2RX7 PARP8 PBX1 PCDH19 PCDH20 PCDH7 PCDHB4 PCDHB6 PCED1B PDE4B PDE6A PDK4 PDLIM3 PDZK1 PER1 PGC PHACTR3 PHOSPHO1 PIK3R1 PIP5K1B PISD PKIA PKP1 PKP2 PLAC8 PLCB4 PLCH1 PLD4 PLK2 PLLP PLXNA2 PMP22 PNMA2 POF1B PPARGC1B PPM1L PPP1R16B PPP1R3A PRAG1 PRDM6 PREX1 PRICKLE1 PRIMA1 PRKCE PRR15L PRR20G PRRT3 PRSS23 PSAPL1 PSCA PSD3 PSORS1C1 PTGER2 PTGER4 PTGES PVALB PWWP3B RAB27B RAB7B RADX RASAL1 RASD1 RASGRF1 RASSF2 RASSF8 RBM24 RET RGCC RGMA RGS16 RGS2 RGS22 RHOBTB2 RIPOR3 RLN3 RMND1 RND1 RNF128 ROPN1L ROR1 RP1 RPRM RPS6KA2 RUNX1 S100A2 S100P SACK1A SACK1F SCIN SCML4 SCN1B SCNN1B SCNN1G SDC3 SDCBP2 SDK1 SDK2 SEC14L2 SELENOP SEMA3A SEMA3E SEMA6A SERPINA3 SERPINA5 SERPINB5 SERPINB8 SERPINE1 SFXN3 SGCG SGK1 SH3PXD2A SH3PXD2B SH3TC1 SH3TC2 SHC4 SHISA9 SIDT2 SIK1 SLC14A1 SLC16A2 SLC19A3 SLC1A2 SLC22A23 SLC25A18 SLC26A2 SLC26A3 SLC2A3 SLC2A5 SLC31A2 SLC38A4 SLC4A10 SLC5A8 SLC6A12 SLC7A8 SLCO2A1 SMIM5 SMOX SMPDL3A SNAI2 SNAP25 SOCS2 SORCS2 SOX2 SP110 SP6 SPRY4 SPSB1 SPTSSA SPTSSB SQOR SRGAP2 SRGAP2B SRGAP2C SSPN ST3GAL5 ST6GALNAC5 ST8SIA4 ST8SIA6 STAC2 STC1 STK39 STMN4 STOM STOX1 STXBP5L STXBP6 SULT2A1 SUSD3 SUSD4 SYDE1 SYNDIG1 SYNE1 SYNGR3 SYNGR4 SYNPO TACC2 TBC1D10A TBC1D8 TCAF2 TCF7L1 TCN1 TENM4 TENT5B TEX14 TFAP2C TFCP2L1 TFEB TFF1 TFPI TG TGFB3 TGFBR2 TGFBR3 TGIF2 TGM1 TGM2 TH THRB THRSP TIMP4 TINCR TLE4 TLR2 TLR5 TMBIM1 TMEM151A TMEM164 TMEM229B TMEM265 TMEM40 TMEM63A TMEM63C TMPRSS3 TNFRSF11B TNFSF15 TNS4 TOM1L2 TOX2 TPM1 TRIM29 TRIML2 TRNP1 TSPAN5 TSPYL4 TTC39C TTC6 TUBA3C TUBA3D TUBA3E TWIST2 ULK2 UMODL1 USP2 USP28 VILL VRTN VSIR VTCN1 WDFY4 WNK3 WNT4 WSCD2 XKRX XYLT1 YPEL2 YPEL3 ZBTB16 ZC3H12C ZNF333 ZNF395 ZNF608 ZNF704

Column: 44321_2025_342_MOESM4_ESM.xlsx-D-_Y537S_Dex_24h_FDR0_05_LogFC1-GENEID
Genes (664): A2ML1 AARD ABCB4 ABCC6 ABCC8 ABLIM3 ACACB ACE2 ACKR3 ACOX2 ACSL1 ADAM23 ADAMTS19 ADAMTS7 ADAMTS8 ADCY7 ADGRE2 ADGRL2 ADRA1B ADRB2 AFAP1L2 AGBL4 AHNAK AHNAK2 AKR1D1 ALCAM ALOX15B ALPG ALPP AMIGO2 AMOT ANK1 ANKRD29 ANKRD30A ANTXR2 ANXA3 ANXA6 APCDD1 AQP4 AR ARAP3 AREG ARHGAP26 ARHGEF37 ARHGEF6 ARID5B ARL2BP ARMC12 ARRB1 ARSK ASAP3 ASCL1 ATOH8 ATOSA ATP13A4 ATP8A1 ATP8A2 ATP8B3 ATRNL1 AZGP1 B3GALNT1 B3GNT2 B3GNT5 BAMBI BASP1 BATF BBX BCAS1 BCL2 BCL6 BEND5 BEST2 BHLHE41 BIRC3 BMF BOC BRINP2 BTG1 BTN3A3 C14orf132 C1orf116 C1orf21 CABCOCO1 CABLES1 CABP1 CACNB4 CALHM3 CALML5 CAPRIN2 CARMIL2 CASS4 CASTOR1 CAV1 CBR3 CCDC152 CCDC170 CCN2 CCNA1 CD248 CD59 CDC42EP3 CDH13 CDH16 CDK6 CDKN2B CDSN CEBPD CEP126 CFAP57 CHD5 CHRM1 CHST1 CISH CLDN1 CLEC3A CLSTN2 CMBL CMKLR2 CNTNAP2 COL12A1 COL4A4 COL4A5 COLEC12 COLGALT2 COMP CORO2B CPB2 CRAT CRISPLD1 CRYAB CSF1R CTHRC1 CTNND2 CTSE CXCL12 CXCL13 CXCR4 CXXC4 CYP24A1 CYP4F2 CYP4F22 CYP4F3 CYP4F8 DACH1 DAPK2 DCLK1 DCPH1 DDC DENND5B DEPTOR DIRAS2 DKK1 DLC1 DLG5 DLGAP3 DLX3 DNER DOCK11 DOCK4 DSCAM DSP DUSP1 DUSP10 DUSP4 DUSP5 EBF1 EDN2 EDN3 EEIG2 EFHD1 EHF ELAPOR1 ELOVL1 ELOVL2 ELOVL5 EMP1 ENPP1 ENPP3 EPGN EPHA2 EPHB2 ERRFI1 ESR1 ETNK2 ETS2 EVA1C F3 F7 FADS3 FAM13A FAM171B FAM241A FAM3B FAM43A FBLIM1 FBLN5 FBXL16 FBXO16 FBXO27 FBXO32 FCGRT FERMT2 FGF18 FGFBP3 FGFR1 FKBP5 FLRT3 FLT3 FOS FOSL2 FOXA1 FOXN4 FOXO1 FOXP2 FOXQ1 FREM2 FRMPD3 FSTL3 FUT8 FYB2 FZD4 GADD45G GALNT12 GALNT16 GALNT2 GALNTL6 GAS1 GASK1B GATA4 GCA GCNT1 GDF15 GDPD3 GEM GJB3 GLRX GMPR GNAO1 GOLGA7B GPER1 GPR158 GPR68 GPR87 GPRC5A GRAMD2A GREB1L GRINA GSG1 GUCY1A2 HAS2 HERC3 HERC5 HEY2 HIPK2 HIVEP3 HNMT HOXB3 HRCT1 HS6ST3 HSD11B2 HTR3A ID3 IER3 IFIH1 IGF2BP2 IGFBP5 IGFL1 IL15RA IL17RE IL6R INHA INSR INSYN1 IP6K3 IRF1 IRX2 ISG20 ITGA10 ITGA2 ITGA6 ITGB5 ITGB6 ITPRIP JAK2 JPH2 JUN KALRN KCNC1 KCNH7 KCNJ11 KCNJ3 KCNK12 KCNMA1 KDELR3 KIAA0232 KIAA1210 KIF12 KIF5C KITLG KLF4 KLF5 KLF9 KLHL13 KLHL24 KLHL29 KLHL38 KLHL4 KLK10 KLK11 KLK12 KLK13 KLK2 KLK3 KLK4 KLK5 KLK6 KLK7 KLK8 KLRG2 KRT13 KRT14 KRT15 KRT16 KRT17 KRT19 KRT20 KRT3 KRT32 KRT5 KRT6A KRT6B KRT6C KRTAP3-1 KYNU L1CAM LAMA3 LDLRAD3 LEF1 LGALS3BP LGI3 LHX6 LHX9 LIMCH1 LMCD1 LMO7 LOC102724428 LOC107986768 LOC124900192 LRATD1 LRG1 LRIG1 LRP1B LRRC38 LRRC75B LRRC8C LTBP1 LY6D LY6G6C MAFB MAFF MALL MAOA MAP7D2 MARCHF6 MARCKS MC5R MECOM MEF2C MGAM MGAT4A MGLL MICAL2 MLKL MME MOCS2 MPPED2 MRFAP1 MRFAP1L2 MYB MYBPC1 MYCL MYO10 MYO1E MYOT MYPN NCAM2 NCF4 NCMAP NDRG1 NEBL NEDD4L NEURL1 NEXMIF NFIC NFKBIA NNMT NOD2 NPAS3 NPNT NPY5R NR2F2 NR3C2 NR4A2 NRCAM NRIP1 NRP2 NXPH3 ODAM OLFML2B OR7A5 OTULINL P2RX4 P2RX7 PARP8 PBX1 PCDH19 PCDH20 PCDH7 PCDHB4 PCDHB6 PCED1B PDE4B PDE6A PDK4 PDLIM3 PDZK1 PER1 PGC PHACTR3 PHOSPHO1 PIK3R1 PIP5K1B PISD PKIA PKP1 PKP2 PLAC8 PLCB4 PLCH1 PLD4 PLK2 PLLP PLXNA2 PMP22 PNMA2 POF1B PPARGC1B PPM1L PPP1R16B PPP1R3A PRAG1 PRDM6 PREX1 PRICKLE1 PRIMA1 PRKCE PRR15L PRR20G PRRT3 PRSS23 PSAPL1 PSCA PSD3 PSORS1C1 PTGER2 PTGER4 PTGES PVALB PWWP3B RAB27B RAB7B RADX RASAL1 RASD1 RASGRF1 RASSF2 RASSF8 RBM24 RET RGCC RGMA RGS16 RGS2 RGS22 RHOBTB2 RIPOR3 RLN3 RMND1 RND1 RNF128 ROPN1L ROR1 RP1 RPRM RPS6KA2 RUNX1 S100A2 S100P SACK1A SACK1F SCIN SCML4 SCN1B SCNN1B SCNN1G SDC3 SDCBP2 SDK1 SDK2 SEC14L2 SELENOP SEMA3A SEMA3E SEMA6A SERPINA3 SERPINA5 SERPINB5 SERPINB8 SERPINE1 SFXN3 SGCG SGK1 SH3PXD2A SH3PXD2B SH3TC1 SH3TC2 SHC4 SHISA9 SIDT2 SIK1 SLC14A1 SLC16A2 SLC19A3 SLC1A2 SLC22A23 SLC25A18 SLC26A2 SLC26A3 SLC2A3 SLC2A5 SLC31A2 SLC38A4 SLC4A10 SLC5A8 SLC6A12 SLC7A8 SLCO2A1 SMIM5 SMOX SMPDL3A SNAI2 SNAP25 SOCS2 SORCS2 SOX2 SP110 SP6 SPRY4 SPSB1 SPTSSA SPTSSB SQOR SRGAP2 SRGAP2B SRGAP2C SSPN ST3GAL5 ST6GALNAC5 ST8SIA4 ST8SIA6 STAC2 STC1 STK39 STMN4 STOM STOX1 STXBP5L STXBP6 SULT2A1 SUSD3 SUSD4 SYDE1 SYNDIG1 SYNE1 SYNGR3 SYNGR4 SYNPO TACC2 TBC1D10A TBC1D8 TCAF2 TCF7L1 TCN1 TENM4 TENT5B TEX14 TFAP2C TFCP2L1 TFEB TFF1 TFPI TG TGFB3 TGFBR2 TGFBR3 TGIF2 TGM1 TGM2 TH THRB THRSP TIMP4 TINCR TLE4 TLR2 TLR5 TMBIM1 TMEM151A TMEM164 TMEM229B TMEM265 TMEM40 TMEM63A TMEM63C TMPRSS3 TNFRSF11B TNFSF15 TNS4 TOM1L2 TOX2 TPM1 TRIM29 TRIML2 TRNP1 TSPAN5 TSPYL4 TTC39C TTC6 TUBA3C TUBA3D TUBA3E TWIST2 ULK2 UMODL1 USP2 USP28 VILL VRTN VSIR VTCN1 WDFY4 WNK3 WNT4 WSCD2 XKRX XYLT1 YPEL2 YPEL3 ZBTB16 ZC3H12C ZNF333 ZNF395 ZNF608 ZNF704

Column: 44321_2025_342_MOESM5_ESM.xlsx-Dataset_EV3-GeneSymbol
Genes (52): ADAMTS8 AKR1D1 AMOT ATOH8 BIRC3 CABP1 CRYAB CXCL13 CYP4F3 DDC EMP1 FBLN5 FGF18 FKBP5 HTR3A IP6K3 KCNMA1 KLK3 KRT16 KRT5 KRT6A KRT6B KRT6C MAFB MAOA MAP7D2 MYPN NEURL1 NRP2 OR7A5 OTULINL PDK4 PGC PHACTR3 PRR20G RLN3 SCML4 SCNN1G SGK1 SLC25A18 SLC26A3 SLC2A5 SLC38A4 SNAI2 STAC2 STMN4 TFCP2L1 TUBA3C TUBA3D TUBA3E VRTN ZBTB16

Column: 44321_2025_342_MOESM11_ESM.pdf-1-5_RAB17
Genes (11): ABAT GAB2 GFRA1 HSPB8 IGF1R IGFBP4 INPP5F PGR TBC1D30 TFF3 TJP3
